Gene lists read by software from the paper's tables and supplementary files (Rummagene). Names were converted to human gene symbols, whatever the organism studied; row order is not kept.

Genes (5): HOMER1, PLCE1, FMN1, RIMS2, EPHB4
Column: medi-104-e42392.nxml-Table_1-Host_gene

Paper: PMC12074040
